Paper: PMC6370944
Source: Rummagene, which extracts columns of genes from supplementary tables. Genes are given as human symbols even where the study used another organism, and not in the table's order.

Column: main.nxml--Gene
Caption: variants in MC4R. We identified eight such carriers in the subset of unrelated participants (**Table 2**)  Variants Identified in MC4R or Lipodystrophy Genes in Participants of European AncestryObesityMC4RLipodystrophyZMPSTE24AGPAT2LIPEBSCL2
Genes (5): BSCL2, MC4R, LIPE, AGPAT2, ZMPSTE24
